Paper: PMC3072106
Gene lists read by software from the paper's tables and supplementary files (Rummagene). Names were converted to human gene symbols, whatever the organism studied; row order is not kept.

Column: ncomms1239.nxml--Experiment_myeloma_specific_T_cells
Caption: MOPC315 data revealed that 11 cytokines were consistently associated with successful immunosurveillance against myeloma (**Table 1**)  Cytokine profiles of successful cancer immunosurveillance.*CCL4IL-9CCL2CCL5FGF-2G-CSFIL-5IL-12p40GM-CSFIL-15IL-18TNF-α
Genes (13): CCL2, CCL4, CCL5, CXCL10, CXCL9, IL15, IL17A, IL18, IL2, IL3, IL5, IL6, IL9

Column: ncomms1239.nxml--Experiment_myeloma_antigen_1_flank
Genes (14): CCL2, CCL4, CXCL1, CXCL10, CXCL9, FGF2, IL15, IL17A, IL18, IL2, IL3, IL5, IL6, IL9

Column: ncomms1239.nxml--Experiment_myeloma_antigen_2_flanks
Genes (8): CCL4, CXCL10, CXCL9, IL10, IL2, IL3, IL6, IL9

Column: ncomms1239.nxml--Experiment_lymphoma_antigen_2_flanks
Genes (11): CCL2, CCL5, CXCL1, CXCL10, CXCL9, FGF2, IL15, IL2, IL3, IL5, IL6

Column: ncomms1239.nxml--Experiment_lymphoma_specific_T_cells
Genes (11): CCL2, CCL5, CXCL10, CXCL9, FGF2, IL18, IL2, IL3, IL5, IL6, LIF

Column: ncomms1239.nxml--Cytokines_always_present
Genes (5): CXCL10, CXCL9, IL2, IL3, IL6

Column: ncomms1239.nxml--Cytokines_often_present
Genes (8): CCL2, CCL4, CCL5, FGF2, IL15, IL18, IL5, IL9
